Source: Rummagene, which extracts columns of genes from supplementary tables. Genes are given as human symbols even where the study used another organism, and not in the table's order.

Genes (1039): PRDM11 IFT43 PRRG1 PHLDB2 ZNF182 MSL3 CFAP20 TMEM47 ARHGAP36 NKAIN3 ARHGAP12 MAGEC1 SMS PDHA1 ACTRT1 JADE3 CT83 XPNPEP2 FAAH2 WDR44 GEM NLGN4Y FABP7 SGMS1 SOX2 TBC1D22A PNPLA4 EOMES ARHGEF12 NAB1 MFSD2A ZNF185 PREP GLRA2 GPC3 ZCCHC13 ZNF547 TLR7 MAGEC3 NUDT10 SLITRK2 EML6 TNS4 GNL3L ALAS2 LPL FGF16 PWWP3B CACTIN SHROOM2 RNF24 COA8 RBM3 CDRT4 STAG2 RPE COL4A6 GOLPH3L GEMIN8 CLCN5 ASB11 FAM9A MBNL3 PAGE1 RAB41 KLF2 TPRKB SMPX LPP SLC38A5 EIF1AY MAP1B RIPPLY1 HSD17B10 ARHGAP4 MAGEB4 GPRASP1 DRP2 NLRP2B PABPC1L2B CLDN2 CEP112 HMGN5 ATP6AP2 HDX RNF128 SBDS ARMCX6 TSR2 KCNU1 ZNF225 SPATA12 BICD1 WDR73 CHST3 FOXR2 NALF2 MID1 ARAF XAGE2 DTL USP9X SLC25A13 AMMECR1L CCDC89 TENM1 KLHL33 NRP2 MTM1 XAGE5 ARSH ZNF223 PLPP3 MCM3 ATAD3B PAQR8 RHOXF1 XRCC5 CCNL1 SOX5 FGF13 SPC24 ADGRB3 MGA RBMY1A1 TXLNG MAGEA12 THBS2 GRAP2 FBXO25 LRRC49 YME1L1 MAGEB10 QTMAN ARMCX3 SLU7 ZNF165 FAM3A CSNK2A3 PIWIL1 RBMX2 TMEM45A ETDC SETD1A FGFBP3 SCRN3 RBM10 GADD45B TEX11 ABCB7 BTK MTMR2 TCEANC EEF1D SDF2 TSPAN7 FRMD5 MPC1L SASH3 ALDH7A1 C11orf91 MAP4K4 NNMT EDEM3 PRDX4 LAMA4 CTAG2 DCAF8L2 RPL30 KANK1 MBOAT2 CHM GLUD2 TTLL12 ZNF267 SLC71A2 TCEAL2 MCF2 CUL2 ATP2B3 RTL9 SLC25A53 SORBS1 ARMCX2 UBXN1 LAMB1 TJP1 PIAS1 USP26 GNAQ MX2 ARID1B IGSF9B ST3GAL1 FAM47B RETREG1 RNF112 TNMD SLC19A3 ZNF280C KLHL13 CHD7 NONO PNMA6A LDLR AGAP1 POU3F4 TCF7L2 RTL4 TCEAL8 H2AP COL4A5 PLXNB3 ZNF75A NUDT2 PRCP ST3GAL4 XIAP SAV1 GUCY2F OLFM1 CKLF GK CETN2 CD9 RLIM ARHGAP6 SPANXD PPP2R2B LANCL3 GNB1 WBP2 KLF8 CNIH3 GNS MRPL51 VGLL4 MTMR1 EPB41L1 FAM156A SSBP2 FHL1 CHRDL1 PAGE2 TNKS2 ZBTB17 IGBP1 RGN ATP1B4 PLEKHG1 CNKSR3 NR1D1 PGK1 IFITM3 NDUFA1 UBC SH3BGRL PTPRB COPG1 CCT5 DNAL4 GABRA3 NID1 SERPINA7 AKNAD1 IRS4 RYBP DNAAF6 CASQ2 PSMD7 TTLL4 ACTN4 FOXP3 IDS MYO10 MAGEA10 LRRCC1 ARL15 HOOK2 ZNF462 PABPC5 SMPDL3A PRPS2 DAAM2 FAM9B SLC4A4 NME1-NME2 MAGEB17 BNIP3 MAGEA4 TMEM160 CT45A3 NEDD4L MAGEE2 PBDC1 HSFX4 TMEM106C CD99L2 SFI1 UPF1 ZNF711 MID1IP1 NXF3 BEX4 TCEAL7 GPR155 ETV5 FTSJ1 CHIC1 STIL UTY EDA CXorf58 PJA1 RBBP7 SLC39A11 ZMYM5 CFAP47 CYSLTR2 CSAG1 HNRNPL SUMF2 ADGRG2 STEEP1 ZNF75D ECHDC3 STARD13 THOC2 C22orf39 RFTN2 MAPK6 MLLT10 KIAA1210 NR2F2 PSMG4 COPRS DGAT2L6 PDE9A MMGT1 MXRA5 GALNT2 VCAN IQSEC2 FYN SLC16A2 ZNF275 AQP7 ATP2B4 RNF26 UTRN RPS6KA3 PAK3 ABHD2 NFIB SYP MAGEA8 CEP97 ZHX2 NHSL2 GPR174 HILPDA PHKA2 SMARCA1 NEXMIF WASF1 C2orf42 BMP15 PPM1G PNMA5 VCX3B GNPTAB ASB12 DPYSL2 PCYT1B EGFL6 FAM120C CCND3 ITGB6 FZD8 CYSLTR1 MAGEE1 IL1RAPL2 ARID5B PTCHD1 TKTL1 EIF4ENIF1 TMEM164 BEX3 PHF6 SSR4 BAG3 SAT1 CBLL2 CENPO PCDH17 TMSB4Y FAM133A EIF3B FAM47A APBB2 PSAT1 GFOD2 POF1B SAGE1 TREX2 RASA3 HSFX1 ROPN1B RPS26 TRIM8 LUZP4 SPANXN2 AMER1 IRF2 SAXO6 GAGE10 CARD10 ERAS LGALS3 SFXN3 DIAPH2 SH2D4A NPTX2 CD40LG ACTR6 USP39 APLN RGS3 CWC27 ZNF385A XK GRIA3 PLEKHM2 TCEA3 ETDB TCIM SUV39H1 SMURF1 DYNLT3 MINDY1 GCH1 RBFOX2 ADAMTS1 CLCN4 CEBPD CDHR3 FAM222A ZNF155 ATG4C SCD DHCR7 ETDA SH2D1A AWAT2 RTL5 OTUD6A UBE2NL UACA NR0B1 GBGT1 TMEM255A MFAP4 TEX13A MAGEB2 FBLN5 PFN1 PACRG FAM9C DEXI CXorf51B ARGLU1 ARSF NAP1L3 SCARB1 ACTR10 DCAF12L2 NID2 PRR32 EPHX3 NDUFB11 ABCA8 ZCCHC3 PXDN TBX22 ITM2A CDC45 A2M DMD PCSK1N DDX53 MAFA TADA1 ZFX LOC102724652 ATP6V0A2 CITED1 CMYA5 IL13RA2 RAI2 ZBTB20 TASOR2 CBX7 HLF L1CAM CRIPTO3 HDAC7 OSMR TEX13C EFHC2 F8 KCTD15 MSTO1 BCL2 VPS45 ABCC1 TBC1D15 HES1 MAGEB16 NPAS3 NFIX BCORL1 REPS2 KBTBD6 SATL1 CYLC1 DHX40 NFYB DUSP9 MOGAT1 GINS2 ZCCHC18 TRPC5 DDX3X ARMCX1 TEKT3 ERCC6L2 DEPP1 SPANXN4 TAF7L MAGEB18 IGFBP7 HDAC6 PGAM4 WFDC1 GRAMD2B MBD3 MBNL1 STK26 HMCES DDX3Y ZCCHC24 TXN2 SMIM24 WWC3 IGSF1 ARK2N LONRF3 SCOC MAGEA11 ZBTB16 MAP3K15 DOCK11 GABRE RAB33A ZC4H2 POLR3H USP7 IL1RAPL1 BEND2 HAX1 EMILIN2 NME7 APOOL HNRNPH2 FAM168A GPM6B ZNF180 TBC1D8B PCDH19 EFCAB11 MAGED4B PRPS1 AMELX PGRMC1 ZIC3 TENT5D ILKAP ELF2 SPRED2 JARID2 MAGEA1 KLHL34 MOB2 PDZD4 FRMD7 FRMPD4 SOD3 SCP2 SERPINB9 ADAMTS16 CNNM4 MAP7D2 PREX1 MINK1 TRAF2 ATRX UXS1 UBR1 PRICKLE2 LHFPL1 SCML2 TTLL1 ZMAT1 ZC3H12B SSH1 PLS3 VCX GATA1 WWTR1 HTR2C AMOT TBL3 TBL1X PRIMA1 DDX5 FATE1 AKR1E2 RPS6KA6 FGF1 CYBB RPLP1 PDK3 HUWE1 SLITRK4 ERBIN CUBN ZXDB DCAF8L1 SLC9A7 PRDM12 KGD4 CELF2 PNMA1 BRWD1 KCND1 ALG13 UBA1 RBMXL3 AGTR2 DIPK2B SLC75A1 MOSPD2 OTC CPXCR1 TGFBR3 SLC5A11 ZMYND11 TLR4 GABRQ SLC25A43 PLP1 ZDHHC15 NRBF2 SPIN2B PTPRA NSDHL SMPD3 CNKSR2 ADI1 PACSIN2 KHDRBS3 UTP14A HCCS SH3KBP1 ARL13A MAGEB5 WDR13 NBDY SLC25A25 XKRX FABP5 GJB1 VMA21 AKAP4 PPP4R3C FADS2 LAMA3 OPN1LW BMP10 MIMS2 PIGV TNNI1 SLC6A14 PON2 FBXL14 F9 PRMT2 CDADC1 MOSPD1 MAGEC2 CLDN12 VPS8 CHD9 NAV2 RTEL1 CTTNBP2NL SOX3 HEPH FRMD3 PCDH11X ARSD KCTD1 ARMCX4 KCNE5 ZKSCAN5 SCML1 NUCKS1 CCDC196 ATG4A ARX POLRMT DGKI POTED BRCC3 PRXL2C ANKRD50 MMD2 TEAD1 SERPINE2 GDPD2 TRIP4 MEF2A SMC3 POLR1A SYNM DUSP4 YY1 DYNLRB1 SPANXN1 GNRH1 C1orf198 TACC2 CDKL5 PORCN C8orf82 TBC1D25 CLTRN PNMA6F ARMCX5-GPRASP2 DGKK PPP1R2C SLC4A7 BCL6 FANCB LPAR4 GALNT17 ANOS1 TMEM132B INSC LIFR CDX4 RHOJ PCDHB1 ZNF609 SPRY3 BACH2 CRISPLD2 RTL8A IL13RA1 SMIM10L2A TRIB2 EFNB1 STARD8 ANKRD44 DNAJC11 MTMR8 THBS1 CABLES1 IRAK2 FAM53B PIGF RRAGB MTCL2 FGD1 SEC14L1 JAK1 SPATA13 RFX5 ZBTB22 SLC20A2 ABCA1 VCX2 DLG3 PAGE4 CDH5 CCDC146 ATF1 GPC4 MGAT5 SORT1 PMP22 PIK3R1 DHX15 FRMPD3 SMG6 OPCML MAF LSM4 PRRG3 ESX1 MAOA FOXO1 ZNF41 ASCC1 CCNB1 PNMA6E FMR1NB MSN ADGRG1 AOAH TTC28 EMP1 MT4 PEDS1 PAAF1 SSU72 CYP27C1 STS H2BW2 CCN4 AMBRA1 EGFLAM YIPF6 SEPTIN6 FOSL2 ID1 NDP GPR101 WAS ZNF521 NDRG1 ZNF611 MXI1 PDE8A NLGN3 TCF4 AFAP1L2 ZNF789 CSNK1G2 SPANXN3 ADCY3 RP2 LDOC1 PCBP2 SHISA9 DAPK3 NCAPH CCNQ NXF2B TMSB15B ZDHHC9 NHS NEDD9 MARCHF3 PASD1 PHF8 SPATC1L GAGE1 TRPC5OS PET100 POP1 TEX13D P2RY10 MAGED1 ENOX2 XAGE3 AWAT1 CLDN34 SYTL4 MORF4L2 ARHGEF11 RAB40AL MTUS1 NYX MED12 SRSF1 CT45A10 SPECC1 RTL3 DUSP1 BRWD3 CTPS2 INCENP SPTBN1 PHEX KDM5C PLAC1 RARB AMN ZNF429 AKAP14 ASAP1 BTBD7 PPP1R14C SPIN2A TAF1C PARP1 OPHN1 HEYL OR13H1 RPS4X MORC4 ZBTB33 HMGB3 PTPN14 SPIN3 CENPL EHBP1 STXBP4 SRFBP1 PRPSAP1 SKIC2 ITPR2 GLOD5 MRPS28 IQCE STON1 DERL3 TTC29 CFP SNTG1 MED15 UBQLN2 NFATC1 EID1 BCOR DUSP3 DACH2 ARSI UPRT RADX OFD1 MAGIX ATP11C TCEAL3 AFF2 HS6ST2 WIPF2 GPRASP3 ABL1 TMEM167B MCTS1 SAMD5 TMEM185A USP51 TFDP3 EDA2R SEMA4B XAGE1B SORCS2 TRO ITIH6 AQP11 SOWAHD TFPT CIPC RPS10 COQ7 RAB39B KLF15 PPWD1 CD180 NOTCH2NLC CACNA1F OSGIN2 NLGN4X SERPINB8 ELF4 ZNF841 STARD10 ZNF81 MTFR2 MAOB VSIG1 PTPRS CT47B1 SPANXC FOXK2 GRPR LHFPL6 KRABD4 FAM47C ZFY DOT1L C12orf57 ZNF860 MAGEB1 FGGY CCDC22 GALK2 CNGA2 GPR143 TMEM254 DCAF12L1 ADGRG4 CXorf66 FTHL17 LIMD1 LPAR1 ZXDA EZHIP MYOZ2 CHST7 ERN1 RTF2 SPIN4 APC TAF9B MKRN2OS CASK AXL PRNP MIPEP INTU NRK AR PRKCA RS1 PNMA3 MED13L COX5B KLHL4 FRMD4A KLHL36 MAMLD1 MID2 RAP1B PSD3 MPRIP
Column: media-2.xlsx-Supp_table_4-Nearest_Ensembl

Genes (1043): CYSLTR1 ALDH7A1 CT45A3 SLC4A7 SLC71A2 CARD10 EML6 TTC28 SLC9A7 PAGE4 MAMLD1 CEP112 INCENP ZNF547 TMEM185A C2orf42 ERAS AQP11 GPC4 SPATC1L HS6ST2 MINDY1 VPS45 PTPN14 SMPD3 IGFBP7 CCDC89 FAM222A FGGY SMURF1 GK AR CCND3 ZNF385A TEX13C HNRNPH2 CT47B1 FBXO25 PRNP ITGB6 PIGV SCML2 AOAH MORF4L2 ASB12 FRMPD4 NFYB SHISA9 WASF1 EEF1D ACTN4 OFD1 PLAC1 QTMAN DCAF12L1 ZNF841 BMP10 BCL6 MOSPD1 SMPX COX5B GEM PRR32 GAGE1 FBLN5 NOTCH2NLC CNNM4 DTL PAGE2 CHST7 DERL3 BACH2 ZMYND11 CSAG1 ADGRG4 CTTNBP2NL GRPR MAGEC2 CCDC196 ZCCHC24 VPS8 ARHGAP12 EIF3B ATRX OPCML CDKL5 NAV2 CLCN4 GBGT1 ARSD LRRC49 CCNB1 PACSIN2 PET100 MID1 ZBTB22 STARD10 BCL2 AMER1 CITED1 CACNA1F SLC16A2 MAOA CASQ2 DOCK11 NBDY ZXDB MOB2 MRPL51 SPC24 C8orf82 DIPK2B NLRP2B POLR1A WAS CYBB KCTD15 DCAF12L2 ADAMTS1 PNMA1 PPM1G LAMB1 BCOR ZDHHC9 MXRA5 DYNLT3 CD180 AMOT RPL30 CCNQ CRIPTO3 RAB41 IFT43 ZNF165 DMD CHM USP7 ZNF429 GFOD2 ARSH PRDM11 PCSK1N SORCS2 ST3GAL4 XAGE3 RTL3 ZNF223 TMEM254 RFTN2 MT4 GABRA3 NRBF2 PLEKHG1 SAGE1 AGTR2 DDX53 GABRE RTL4 FGF13 DCAF8L1 SLC5A11 RPS26 AQP7 SLC6A14 XAGE5 TACC2 CT45A10 NHS TSPAN7 ZNF180 DDX3Y RETREG1 TEX13D CTAG2 RTEL1 TEX11 PCDH19 SAXO6 ETDA TNKS2 ITM2A USP9X RBFOX2 SLC25A43 MAGEB18 PIGF CEBPD KCND1 BRCC3 C22orf39 GNB1 RNF24 ARAF ACTRT1 PNMA6F FRMD4A PHKA2 APBB2 SCRN3 ABCA1 STS ZNF182 UPRT TBL3 SPTBN1 ABHD2 STXBP4 PAAF1 EZHIP IL1RAPL1 AKAP4 NNMT SUPT20HL1 RPS4X SPIN2B RNF26 MTMR1 GNL3L MORC4 WWTR1 RYBP MAP3K15 ZMYM5 ZNF275 FABP7 RRAGB PNMA6A NCAPH OTC KANTR CSNK1G2 NDUFA1 ST3GAL1 KANK1 ARMCX5-GPRASP2 UBA1 ZBTB20 RAI2 SPRY3 UBE2NL NEDD9 GLUD2 AXL SOX3 POU3F4 ZCCHC18 NPAS3 NUCKS1 ZBTB16 FGF1 SLITRK2 ARSF CNKSR3 SPANXN4 MAGEA12 HES1 MAGEC1 GADD45B CLDN12 SRFBP1 EFNB1 ARHGAP6 IQSEC2 ZNF75A SMIM10L2A PPP2R2B ZNF81 PPWD1 RPE FAM168A HILPDA CXorf66 MBOAT2 MAFA FOXK2 HTR2C ERBIN UTY REPS2 CTPS2 LANCL3 DEXI ATP11C RAB40AL ARMCX4 NEDD4L AMELX STARD8 PLXNB3 SYTL4 MTM1 ADGRG1 L1CAM MAGEE1 ANKRD44 ARID1B PIK3R1 PAGE1 PLS3 DGAT2L6 SH3KBP1 CNIH3 MKRN2OS OPHN1 RBM3 MED15 ABCB7 USP26 COA8 ELF2 ACTR6 SEPTIN6 CD9 TXN2 NME7 SAV1 RBMXL3 UXS1 SRSF1 MFSD2A RBMY1A1 RGS3 ADCY3 FANCB RGN GABRQ IDS AWAT2 OR13H1 MED13L CLTRN PPP1R2C KCTD1 HSFX1 ARMCX2 C11orf91 PDHA1 TGFBR3 TCEANC DHCR7 SLU7 SOX5 DDX3X RTF2 IL13RA1 MGAT5 PREP AKR1E2 IL1RAPL2 FAM47A WFDC1 PHLDB2 GALK2 SMPDL3A PDK3 NID2 TCEAL7 SLC25A25 CELF2 SOWAHD EMP1 LDLR PTCHD1 SSU72 MOSPD2 PRRG3 HMCES SERPINB8 PRDM12 TRIP4 KRABD4 TTLL4 TRIM8 PASD1 PAK3 FOXR2 ZBTB33 VCX USP51 BRWD1 F9 ZNF185 FRMPD3 ATP1B4 FTSJ1 ATP2B4 BICD1 NAP1L3 MRPS28 RPS10 FAM47B TTC29 TMSB4Y FOSL2 TMEM106C SDF2 CNKSR2 PON2 ZNF155 PTPRB CHIC1 HSFX4 TEKT3 IFITM3 KLHL36 PSMD7 NKAIN3 TTLL12 YY1 DUSP1 POP1 JADE3 MAP1B KLHL4 YME1L1 MTMR2 STON1 IRS4 FAM3A FBXL14 TCF4 COL4A6 ASB11 DAPK3 RTL9 EIF4ENIF1 BAG3 NSDHL KBTBD6 RAP1B MED12 PSAT1 RAB33A FRMD7 WDR44 GPRASP3 CCT5 MAGEA10 GPRASP1 TMEM167B NUDT2 CCDC146 PRMT2 PDE8A ATG4C OSMR SERPINB9 VGLL4 ARHGEF11 SPIN4 MTMR8 TSR2 CMYA5 FYN CHST3 KGD4 MAGED4B MPRIP ERN1 LPL NLGN3 STARD13 INSC DGKK SGMS1 SCOC HEPH IGSF9B AKAP14 APOOL TBC1D15 ADAMTS16 DNAJC11 SPIN3 NRK ZMAT1 NALF2 CNGA2 PIWIL1 TBC1D8B CFAP47 MPC1L SORBS1 PNMA3 MAGEA4 GPR101 GRAP2 P2RY10 TCEAL8 LAMA4 SLC20A2 SH2D4A PLPP3 GDPD2 FAM156A MAGEB16 MSL3 CLCN5 DYNLRB1 EMILIN2 SMARCA1 MBD3 MAGEB1 WIPF2 PMP22 TAF9B DNAAF6 CDC45 DHX15 POLR3H PRXL2C SFXN3 KLF2 FHL1 SFI1 EHBP1 PNMA5 MID1IP1 FOXO1 FAM133A GATA1 RFX5 MINK1 TAF1C SPANXD POF1B CDADC1 TCEA3 LPP MAPK6 ARL13A ARID5B FABP5 PSD3 ELF4 USP39 DACH2 MCM3 NEXMIF UTRN ZNF711 CRISPLD2 SMG6 ARMCX3 C1orf198 PGAM4 ZC4H2 NXF2B RIPPLY1 NHSL2 KDM5C ABCC1 ASAP1 TMEM160 SLITRK4 DUSP9 INTU ZKSCAN5 CYP27C1 GEMIN8 VCAN ATP2B3 RBM10 EIF1AY TNMD NFIB SLC25A13 ASCC1 MAGEB17 ARL15 SMC3 TMEM164 CYLC1 BRWD3 SH3BGRL IRF2 FRMD3 GUCY2F LPAR4 PGRMC1 DEPP1 CACTIN SHROOM2 GPR143 NR0B1 HSD17B10 UTP14A ALG13 NPTX2 DUSP4 PLEKHM2 MBNL1 AWAT1 ROPN1B NRP2 MAGIX SCD TENM1 TMEM45A ATP6AP2 DAAM2 FAAH2 SPATA13 PREX1 FAM9C PRIMA1 AKNAD1 SEC14L1 CLDN2 ACTR10 SORT1 C12orf57 LDOC1 ZFY NXF3 EOMES MAGEB4 PRPS1 HUWE1 TBX22 UBC PGK1 ARK2N CCNL1 WDR73 RTL8A KLF15 SYP SCARB1 FMR1NB GRIA3 SAMD5 LHFPL6 PARP1 MFAP4 MAP4K4 KCNE5 PCDH17 IRAK2 SPRED2 CBX7 CDRT4 MAP7D2 SLC19A3 SEMA4B PCBP2 STEEP1 FGFBP3 SYNM NDRG1 ID1 CUL2 IGSF1 ZNF860 GRAMD2B TFPT RS1 SERPINA7 GPM6B NFIX ZNF789 SMIM24 SLC4A4 ZCCHC13 NLGN4X PHEX BEX3 COPG1 CETN2 DLG3 GNPTAB RNF128 DPYSL2 TLR4 MAGEB10 CXorf58 ZNF75D TRAF2 LGALS3 HCCS TEAD1 H2BW2 BMP15 NONO SASH3 MAGEB2 VSIG1 XAGE1B APC MAGEB5 ZCCHC3 LAMA3 EDA2R TBC1D25 KLHL13 PRDX4 SATL1 NME1-NME2 HMGB3 ZNF280C STAG2 FRMD5 FADS2 CDX4 PTPRS ITPR2 SMS PACRG VCX2 FAM120C CUBN ARHGAP4 RPS6KA6 PRICKLE2 AMMECR1L SSH1 PABPC5 RP2 MID2 MLLT10 MSTO1 MTUS1 AGAP1 TXLNG ARHGAP36 GINS2 SETD1A ETDB XRCC5 ABCA8 TBC1D22A RAB39B UBQLN2 ALAS2 PIAS1 MAGEA8 NAB1 MAGEE2 IQCE SPATA12 SPANXN3 PORCN ATP6V0A2 NR1D1 CCDC22 TRIB2 TREX2 CHD7 FTHL17 FSTL1 RPS6KA3 XKRX MAF ADGRB3 GALNT2 PRRG1 PABPC1L2B NDP PCDHB1 MSN TAF7L SPANXN2 MMD2 LPAR1 NLGN4Y FGF16 HEYL TNNI1 WBP2 ZNF225 CFP CIPC CLDN34 MCF2 PTPRA RADX THBS2 RLIM SOD3 DHX40 ESX1 UPF1 ZBTB17 ECHDC3 CCN4 GNS POLRMT F8 SPANXC SH2D1A ABL1 MAGEA11 PDZD4 PEDS1 TNS4 EFHC2 MIMS2 ZFX SLC39A11 NDUFB11 DOT1L MMGT1 HDAC6 LHFPL1 GCH1 CKLF RTL5 EDA LIMD1 TLR7 KLHL33 HOOK2 ITIH6 DCAF8L2 SERPINE2 XPNPEP2 YIPF6 SAT1 LUZP4 ZIC3 DRP2 DDX5 TCEAL2 RBMX2 H2AP MTCL2 LONRF3 BTBD7 CFAP20 GJB1 GLRA2 PHF8 FATE1 JAK1 PBDC1 PFN1 IGBP1 MCTS1 NUDT10 PJA1 NFATC1 ZNF462 MAOB XAGE2 PWWP3B HLF CWC27 MIPEP ARGLU1 EDEM3 CPXCR1 SLC75A1 SLC25A53 WWC3 ATF1 MEF2A CD40LG TTLL1 KIAA1210 BTK EGFL6 PNPLA4 PSMG4 SCML1 FAM47C RHOJ TADA1 A2M STK26 CHRDL1 NYX KLF8 GLOD5 MTFR2 SUMF2 ATAD3B PRPS2 RASA3 UACA HNRNPL SSBP2 DIAPH2 BEND2 FOXP3 RBBP7 CDH5 CBLL2 TASOR2 OSGIN2 WDR13 GAGE10 ARSI ARX ANKRD50 VCX3B PCDH11X TENT5D PHF6 SPANXN1 TJP1 TMEM255A ZNF267 BCORL1 ARMCX6 KHDRBS3 RHOXF1 XK MAGEC3 PRKCA LOC102724652 ATG4A CD99L2 PRCP MAGED1 PXDN JARID2 CDHR3 CASK HDX OTUD6A STIL RNF112 GNAQ FAM9A PPP1R14C GOLPH3L PDE9A SNTG1 HAX1 OLFM1 TMSB15B SSR4 FGD1 PCYT1B TCEAL3 BEX4 IL13RA2 ILKAP ZNF609 FAM9B ETV5 MYOZ2 MGA ARMCX1 ETDC LIFR POTED TMEM132B SCP2 ADI1 ENOX2 KLHL34 TEX13A PRPSAP1 THOC2 CENPO KCNU1 CXorf51B CABLES1 GNRH1 DUSP3 HDAC7 FZD8 ZHX2 ERCC6L2 ARHGEF12 TPRKB SPIN2A UBXN1 DGKI BNIP3 UBR1 ZXDA ZNF41 ZNF521 TMEM47 ADGRG2 HMGN5 CT83 TKTL1 TRPC5 ZNF611 TRO CEP97 AFAP1L2 MYO10 ZDHHC15 CENPL CYSLTR2 MX2 RPLP1 COQ7 SBDS EID1 THBS1 GPR155 GPR174 COL4A5 SUV39H1 COPRS FAM53B PAQR8 MXI1 TCF7L2 SPECC1 TRPC5OS PPP4R3C TFDP3 ANOS1 AMN TCIM PNMA6E APLN CSNK2A3 AMBRA1 AFF2 SKIC2 ZC3H12B VMA21 EPB41L1 ASB3 LSM4 XIAP LRRCC1 MAGEA1 NID1 SLC38A5 CHD9 MBNL3 GPC3 OPN1LW EGFLAM DNAL4 ARHGAP11B RARB MOGAT1 PLP1 GALNT17 SOX2 TBL1X EPHX3 NR2F2 EFCAB11
Column: media-2.xlsx-Supp_table_4-Gene_Name

Genes (98): CAPN14 FOXL2NB SLC7A2 SPMAP2L CFI CSNK2A3 CFAP46 SLAMF6 CYP2C8 ADAMTS19 FAM162B KIF20B COCH ZNF730 NEU4 VASH2 SPATA1 ADORA3 THEMIS2 SMIM35 GAR1 DNAH5 RASEF HYAL1 PNPLA3 ABCA13 CCL3 PRODH PSORS1C1 POMC IGSF9B ZNF713 GPR179 PTGS2 LIAT1 GOLGA6L10 MTFR1 CCN1 SHISA9 PLIN4 MYCN LRCOL1 SHISA3 CENPI ODAD1 DRICH1 SLC12A3 ZNF239 GRIA1 PUDP CFAP144 EGR1 BMF STUM P4HA3 GOLGA8H TIGD5 SAMD15 CENPU ITIH6 BRMS1L TLL2 BRCA1 SLCO4C1 SCIN ATP2C2 GPRC5C CCL4L2 ZNF385C XDH CH25H CLSPN SERPINF2 CCL3L3 SUMF1 SYNE4 INAVA DBP BTBD16 IL10RA IL7R RAD51AP1 EGFR CCL4 BBOX1 EGR3 FAM78A TMSB4Y SKA3 TOP1MT AACS DERL3 GALNT6 SIRPB1 KCNJ1 ANKRD20A1 CYP4X1 F11
Column: media-2.xlsx-Supp_table_7-gene_name

Paper: PMC10996669 (part 2 of 2)
